Paper: PMC5404330
Gene lists read by software from the paper's tables and supplementary files (Rummagene). Names were converted to human gene symbols, whatever the organism studied; row order is not kept.

Column: srep46105.nxml--Gene
Caption: genes which carried two or more rare or novel variants in the same proband (**Table 4**)  Genes with more than one rare variant in the same SLIC probandSCN9ABIRC6FLNBOR52B2aOR52B2abFAT3KMT2DaMYO16KIAA0586aSTARD9aPALB2MYO19
Genes (7): BIRC6, FAT3, FLNB, MYO16, MYO19, PALB2, SCN9A

Column: srep46105-s2.xls-Table_S4-Unnamed_4
Caption: Supplementary Tables
Genes (14): ATP2C2, AUTS2, CNTNAP2, CNTNAP5, DCDC2, ERC1, GRIN2A, GRIN2B, KIAA0319, NFXL1, ROBO1, SEMA6D, SETBP1, SRPX2

Column: srep46105-s2.xls-Table_S6-Unnamed_5
Caption: Supplementary Tables
Genes (2224): AAK1, AARS1, AASDH, AASS, ABCA10, ABCA12, ABCA13, ABCA4, ABCA6, ABCA7, ABCA8, ABCB6, ABCB9, ABCC10, ABCC12, ABCC2, ABCC3, ABCC4, ABCD4, ABI3BP, ABL2, ABLIM2, ABRAXAS1, ACAD10, ACAD8, ACADVL, ACAN, ACKR1, ACKR3, ACOT13, ACOX1, ACOX3, ACSL1, ACTN3, ACTN4, ADAM18, ADAM2, ADAM22, ADAM30, ADAMDEC1, ADAMTS14, ADAMTS15, ADAMTS18, ADAMTS20, ADAMTSL1, ADAMTSL3, ADAR, ADAT2, ADCK1, ADGRB1, ADGRF3, ADGRG4, ADGRG6, ADGRG7, ADGRL1, ADGRL3, ADGRV1, ADH1C, AEBP1, AEN, AFAP1, AFDN, AFP, AFTPH, AGBL3, AGBL5, AGL, AGO3, AGXT2, AHCTF1, AHDC1, AHI1, AHNAK2, AIFM2, AKAP11, AKAP13, AKAP6, AKAP8L, AKAP9, AKR1A1, ALDH1L1, ALDH3A2, ALDH3B1, ALDH3B2, ALDH6A1, ALG12, ALG3, ALKBH3, ALOX12, ALOX12B, ALOXE3, ALPI, ALPK1, ALX1, AMBRA1, AMER3, AMOTL1, AMPD3, ANAPC10, ANGPTL3, ANGPTL4, ANGPTL7, ANK1, ANK2, ANKAR, ANKFN1, ANKRD11, ANKRD13D, ANKRD24, ANKRD31, ANKRD46, ANKRD6, ANKS1B, ANO1, ANO2, ANO3, ANO6, ANP32D, ANTXR2, ANXA3, ANXA6, AOAH, AOPEP, AP1B1, AP1S3, AP4E1, APBB1IP, APBB3, APEH, APOA4, APOB, APOBEC2, AQP1, AQP6, ARAP2, ARHGAP24, ARHGEF11, ARHGEF17, ARHGEF18, ARHGEF19, ARHGEF26, ARHGEF28, ARHGEF3, ARHGEF37, ARHGEF38, ARID1A, ARID2, ARK2N, ARLN, ARMC2, ARMC8, ARMC9, ARMCX1, ARMCX5, ARR3, ARSB, ASB1, ASB14, ASB9, ASNSD1, ASXL2, ASXL3, ASZ1, ATAD3C, ATAD5, ATF6, ATG16L2, ATG2B, ATG9B, ATOH8, ATP10A, ATP13A4, ATP1A2, ATP1A4, ATP2C2, ATP4A, ATP6V1B1, ATP8A2, ATP8B2, ATP8B3, ATP8B4, ATP9A, ATP9B, ATRIP, ATXN2, ATXN7, AUTS2, AVIL, B3GLCT, B4GALT2, B4GALT4, B4GALT7, BAHCC1, BAIAP2L1, BAMBI, BAZ2A, BBS12, BBS9, BCAM, BCAN, BCAR3, BCAT2, BCKDK, BCL2L13, BCL6, BCL9, BCO1, BCO2, BEND2, BIRC6, BLCAP, BLNK, BLTP1, BLTP2, BMP1, BMP2K, BMP7, BMPER, BMPR1B, BNC2, BOD1L1, BPHL, BPIFB3, BPIFC, BRAT1, BRCA1, BRCA2, BRD10, BRF1, BRIP1, BRK1, BRWD1, BSND, BTBD7, BUB1, BUD13, C10orf120, C10orf67, C10orf71, C10orf88, C12orf43, C14orf39, C16orf96, C19orf81, C1R, C1orf174, C1orf53, C1orf74, C20orf96, C2orf69, C4orf33, C5AR1, C5orf22, C6orf118, C8A, C8orf48, C9, CABCOCO1, CABIN1, CACNA1C, CACNA1G, CACNA1H, CACNA1I, CACNA2D2, CACNB4, CAD, CADPS, CADPS2, CALCOCO1, CAND1, CAPN11, CAPN15, CAPN2, CAPN9, CAPS2, CAPZA3, CARD14, CARD6, CARD8, CARS2, CASP12, CATSPERG, CAVIN2, CC2D1A, CC2D1B, CCDC127, CCDC13, CCDC171, CCDC175, CCDC30, CCDC39, CCDC40, CCDC42, CCDC60, CCDC66, CCDC7, CCDC78, CCDC88C, CCDC89, CCDC93, CCDC9B, CCHCR1, CCL13, CCNI, CCNT2, CCR3, CCSER2, CD101, CD109, CD164, CD2, CD207, CD274, CD2BP2, CD37, CD44, CD48, CD96, CDC20B, CDH10, CDH23, CDHR3, CDIPT, CDK15, CDK18, CDK3, CDYL2, CEACAM16, CEACAM4, CEBPZ, CECR2, CELF2, CELSR2, CEMIP, CEMIP2, CENPC, CENPI, CEP162, CEP290, CEP295, CEP350, CEP44, CEP72, CEP97, CERKL, CES4A, CFAP100, CFAP119, CFAP221, CFAP43, CFAP44, CFAP45, CFAP46, CFAP57, CFAP58, CFAP61, CFAP77, CFTR, CGAS, CGN, CHD1, CHD2, CHD6, CHD7, CHD8, CHI3L2, CHN2, CHPF, CHRDL2, CHRNA1, CHRNB3, CHRNB4, CHRNG, CHST7, CHSY1, CHTF18, CIB4, CIBAR1, CIDEB, CIDEC, CIT, CIZ1, CKAP2L, CLCA2, CLCA4, CLCN2, CLCN4, CLEC10A, CLEC16A, CLEC19A, CLEC4M, CLIC5, CLIC6, CLINT1, CLMN, CLN8, CLNK, CLPTM1L, CLRN2, CLSPN, CLSTN2, CLTCL1, CLXN, CMBL, CMKLR1, CMTM2, CMYA5, CNGA1, CNGA3, CNGB1, CNOT4, CNTLN, CNTN5, CNTROB, COBL, COG2, COG6, COL11A2, COL14A1, COL16A1, COL20A1, COL21A1, COL22A1, COL4A1, COL6A5, COL6A6, COLQ, COMMD8, COQ8B, COQ9, CORIN, CORO1C, COX18, COX5A, CP, CPA2, CPB2, CPLANE1, CPN1, CPNE3, CPSF2, CPVL, CR2, CRACD, CRAMP1, CREB3L1, CREB3L4, CREBBP, CRHR1, CRTAC1, CRX, CRYBA4, CRYBG2, CRYGA, CSE1L, CSF1R, CSF3R, CSMD1, CSMD3, CSNK1D, CTC1, CTH, CTIF, CTNNBL1, CTNND1, CTTNBP2, CUBN, CUL7, CWC22, CYB5D1, CYP1A1, CYP1A2, CYP26A1, CYP46A1, CYP4V2, CYREN, DAG1, DAGLA, DAGLB, DBF4B, DBN1, DCAF13, DCAF15, DCAF4L2, DCAF5, DCAF6, DCAF7, DCAF8, DCANP1, DCDC1, DCDC2B, DCHS2, DCLRE1A, DCP1A, DCT, DCTN4, DDIT3, DDN, DDO, DDX31, DDX4, DDX60L, DENND11, DENND1A, DENND4C, DENND5B, DENND6A, DEPDC1B, DEPDC5, DEPP1, DEUP1, DFFA, DGAT2, DGKB, DGKE, DGUOK, DHCR24, DHRS11, DHX29, DHX33, DIP2A, DIP2B, DIS3L2, DISC1, DIXDC1, DLEC1, DLG1, DLG2, DLGAP4, DLL1, DMBT1, DMRT1, DMRTC2, DNAAF8, DNAH1, DNAH10, DNAH11, DNAH12, DNAH14, DNAH17, DNAH2, DNAH3, DNAH5, DNAH7, DNAH8, DNAI1, DNAI3, DNAI4, DNAJA2, DNAJB13, DNAJB6, DNAJB7, DNAJC1, DNAJC13, DNAJC30, DNAJC8, DNHD1, DNM1, DNM2, DNMT3L, DOCK1, DOCK11, DOCK3, DOCK4, DOCK5, DOCK6, DOCK8, DOCK9, DOP1B, DPP6, DPP7, DPP9, DRC11, DRC12, DRC3, DRC7, DROSHA, DSC3, DSCC1, DSP, DST, DTD1, DTHD1, DTWD2, DTX1, DUOX1, DUOXA1, DUSP1, DUSP12, DVL1, DVL2, DYNC1H1, DYNC1LI1, DYNC2H1, DYSF, DYTN, DZANK1, DZIP3, E2F5, EAPP, EBLN2, EBNA1BP2, ECM1, ECM2, EDC4, EDDM3B, EDEM3, EFCAB5, EFCAB6, EFCAB7, EFCAB9, EFHB, EFHC1, EGF, EGFLAM, EHBP1, EHBP1L1, EHHADH, EHMT1, EIF2AK1, EIF3F, EIF4A3, EIF4E1B, ELAC2, ELAPOR2, ELF2, ELFN1, ELK3, ELP1, ELP2, EMILIN1, EML6, ENAM, ENO1, ENO3, ENTPD4, EPB41L1, EPB41L2, EPB41L3, EPB41L4A, EPB41L5, EPC1, EPHA6, EPHA8, EPHB3, EPPK1, EPRS1, EPYC, ERAP2, ERBB3, ERBB4, ERC1, ERCC3, ERCC4, ERCC6, ERCC8, ERGIC2, ERICH3, ERICH5, ERO1B, ESPL1, ETV7, EVX1, EXD3, EXPH5, EXT1, EXT2, F5, FADS6, FAF1, FAM114A2, FAM117B, FAM120A, FAM149A, FAM178B, FAM186B, FAM81A, FAM81B, FANCM, FARP1, FASTKD3, FASTKD5, FAT1, FAT2, FAT3, FAT4, FBF1, FBLN2, FBLN7, FBN1, FBP2, FBRSL1, FBXL13, FBXO4, FBXO40, FBXO41, FBXO42, FBXO46, FBXW12, FCAMR, FCF1, FCGBP, FCGRT, FCHSD1, FDPS, FER1L6, FGB, FGF6, FGL1, FHIP2B, FHOD3, FKBP6, FKTN, FLAD1, FLNB, FLNC, FLRT2, FLT4, FMN1, FMNL1, FMNL2, FMO2, FMO5, FN1, FNDC1, FNDC11, FNDC7, FNIP2, FOLR3, FOXN4, FOXRED1, FPGS, FRAS1, FREM1, FRMD4B, FRS3, FSBP, FSD1L, FSIP2, FSTL4, FUT7, FYB1, G6PC2, GAA, GABRE, GABRR3, GAD1, GAD2, GAL3ST4, GALNT14, GALNT16, GALNT4, GALNT5, GALNT7, GAPDHS, GAPVD1, GAS2L2, GAS2L3, GAS7, GATA4, GBA3, GBF1, GBP4, GBP5, GCNT2, GDF11, GDF3, GDNF, GEMIN4, GEMIN5, GFOD1, GGA1, GGA3, GHDC, GHRL, GINS2, GIPC1, GJA4, GJB4, GK5, GLB1L3, GLI2, GLIS2, GLMN, GLT6D1, GMEB1, GNA15, GNAS, GNAT3, GNRHR, GOLGA2, GOLGA4, GOLGA5, GOLGB1, GORASP1, GOSR1, GP6, GPAA1, GPATCH1, GPBP1L1, GPER1, GPHB5, GPI, GPR137, GPR142, GPR17, GPR179, GPRC5C, GRAMD1A, GRAMD2A, GREB1L, GRHL2, GRIK2, GRIN2A, GRIN3A, GRIP2, GRIPAP1, GRK2, GRM2, GRM8, GRTP1, GSDMA, GSDMC, GSS, GTF2B, GTF3A, GUCA1B, GUCY1A1, GUF1, GYS1, H1-1, H2AC21, HAO1, HAS3, HASPIN, HAUS5, HCFC1R1, HCST, HDAC1, HDHD5, HDLBP, HEATR4, HEATR5A, HEATR9, HECTD4, HEG1, HERC2, HERC4, HEXA, HEXB, HFM1, HHAT, HIP1, HIVEP1, HIVEP3, HLA-DMB, HMCES, HMCN1, HMGCR, HMGCS2, HMGXB3, HNRNPR, HOOK2, HOXB4, HOXC4, HOXD11, HR, HRC, HROB, HS1BP3, HSD17B14, HSPA4, HSPA9, HSPB2, HSPBAP1, HTR4, HTT, IARS1, ICA1L, ICE1, ICE2, IDO2, IFITM10, IFRD2, IFT140, IFT172, IFT27, IFT38, IFT46, IFT74, IGDCC3, IGF1R, IGFBP4, IGFL3, IGSF1, IGSF21, IGSF9B, IK, IKBKE, IL1RN, IL20RA, IL22RA2, IL23R, IL25, IL32, IL33, IL33R, IL36RN, IMMT, IMPA1, IMPG2, INF2, INKA2, INO80D, INPP5B, INPP5D, INPP5K, INSIG1, INSYN2B, INTS7, IP6K3, IPO4, IPPK, IQCB1, IQCF3, IQCF6, IQCN, IQGAP2, IQGAP3, IRAG1, ITGA10, ITGA11, ITGA3, ITGA8, ITGAE, ITGAL, ITGAX, ITGB1, ITGB6, ITIH3, ITLN1, ITPR1, ITPR3, ITPRID1, ITPRIP, IZUMO1R, IZUMO2, JAML, JARID2, JMJD8, JRK, KALRN, KARS1, KAT6B, KCNAB3, KCNE2, KCNE3, KCNH6, KCNJ14, KCNK5, KCNS1, KCNU1, KCTD19, KDELR3, KDM4B, KHNYN, KIAA0586, KIAA1217, KIAA1549, KIAA1549L, KIAA1586, KIAA1755, KIF15, KIF16B, KIF17, KIF18B, KIF1A, KIF21B, KIF22, KIF24, KIF25, KIF7, KIFBP, KIFC3, KIRREL1, KIZ, KLHL14, KLHL25, KLHL33, KLHL8, KLK15, KLK4, KMT2E, KNSTRN, KNTC1, KPNA7, KRT19, KRT26, KRT71, KRT74, KRT75, KRT80, KRT82, KRT9, KRTAP4-6, KTN1, LAMA1, LAMA3, LAMA5, LAMB2, LAMB4, LARGE1, LARGE2, LARP1B, LARS1, LARS2, LBR, LCOR, LEMD2, LENG8, LEPR, LGR5, LHFPL6, LIAS, LIFR, LIMA1, LIN37, LIPH, LIPJ, LIPK, LIX1, LLGL2, LMAN1L, LMCD1, LMO7, LONP1, LOXL3, LPCAT2, LPIN3, LPP, LPXN, LRBA, LRCH1, LRIG3, LRP12, LRP1B, LRP2, LRRC1, LRRC14, LRRC2, LRRC20, LRRC27, LRRC34, LRRC39, LRRC72, LRRC74A, LRRC8E, LRRFIP1, LRRIQ3, LRRK2, LRRTM2, LRRTM4, LSG1, LSMEM1, LSS, LTK, LTN1, LVRN, LYPD6B, LYST, LYVE1, LZTR1, LZTS1, LZTS2, MACF1, MACROD2, MADD, MAGEC1, MAGEL2, MAN1B1, MAP10, MAP1A, MAP1LC3B2, MAP2, MAP3K13, MAP3K15, MAP3K19, MAP3K2, MAP3K4, MAP3K6, MAP4K5, MAPK1, MAPK13, MAPK8IP2, MAPKAP1, MAST3, MAST4, MATN2, MBD1, MBD3L1, MBTD1, MBTPS1, MC1R, MCAM, MCAT, MCC, MCM3AP, MCM9, MCPH1, MCTP2, MCU, MDC1, MDGA1, MDN1, MEAK7, MED1, MED24, MEI1, MELK, MEPE, MEST, METAP1, METAP1D, METTL21C, METTL22, MFF, MFN1, MFSD1, MFSD8, MGA, MGAM, MIA3, MICAL1, MICAL2, MICAL3, MID1IP1, MIDEAS, MIEF1, MIEF2, MINDY1, MINK1, MIPOL1, MKI67, MKRN1, MLF1, MLST8, MMEL1, MMP20, MMP3, MMS19, MMS22L, MMUT, MN1, MNMIP1, MOB1B, MOCOS, MOK, MON2, MORN4, MPDZ, MPEG1, MPND, MPP3, MPP4, MPZL2, MROH2B, MROH8, MROH9, MRPL12, MRPL2, MRPS11, MRS2, MS4A1, MS4A14, MS4A7, MSH6, MSRB3, MTARC1, MTCH2, MTCL1, MTDH, MTFMT, MTHFSD, MTMR10, MTMR6, MTMR9, MTREX, MTUS1, MTUS2, MUC12, MUC15, MUC16, MUC4, MUC5B, MUC6, MUSK, MUTYH, MX2, MYBL1, MYBPC3, MYCBPAP, MYG1, MYH1, MYH11, MYH13, MYH7, MYH9, MYL10, MYL11, MYL4, MYO10, MYO15A, MYO16, MYO18A, MYO18B, MYO19, MYO1E, MYO5B, MYO6, MYO7A, MYO7B, MYO9A, MYO9B, MYOM1, MYOM2, MYPN, MYT1, N4BP3, NAA16, NAALADL1, NAALADL2, NACA, NAIF1, NAPB, NAT1, NAT10, NAV1, NAV2, NAV3, NBAS, NBEAL1, NBR1, NCAM1, NCAPH, NCBP3, NCDN, NCKAP5, NCOA2, NCOA6, NCR3, NDUFB4, NDUFV1, NEB, NEK10, NEK11, NEK3, NEUROD4, NFASC, NFIA, NHSL2, NID2, NIN, NIPBL, NIPSNAP2, NIT1, NLRC3, NLRP1, NLRP14, NLRP5, NLRP9, NMBR, NMNAT2, NOA1, NOBOX, NOC3L, NOD1, NOL6, NOP9, NOS1, NOS3, NOTCH2, NOTCH3, NOTCH4, NPFFR2, NPHP4, NPR1, NPR2, NPTN, NR1H4, NR1I3, NRAP, NRDE2, NRG3, NRIP1, NRP2, NRXN1, NSD1, NSD3, NSFL1C, NSL1, NSMAF, NSUN2, NSUN4, NSUN6, NT5C1A, NT5C2, NT5DC2, NTN5, NTRK1, NTSR1, NUAK2, NUB1, NUBPL, NUDT16L1, NUDT19, NUDT6, NUMA1, NUP153, NUP160, NUP210, NUP214, NUP85, NXPH2, NYAP2, NYNRIN, OAS3, OBSCN, OBSL1, ODAD2, ODR4, OGDHL, OGG1, OLAH, OLFML3, OPHN1, OPRM1, OR10A3, OR10G8, OR10H3, OR10X1, OR12D2, OR1L1, OR2AT4, OR2B11, OR2B3, OR2M3, OR2T11, OR2V1, OR4C16, OR4C45, OR4K2, OR51M1, OR51Q1, OR51S1, OR52A1, OR52B2, OR52N4, OR56A5, OR5AP2, OR5J2, OR5M11, OR5V1, OR6N1, OR6N2, OR6P1, OR6Q1, OR6S1, OR6V1, OR6Y1, OR9G4, OR9I1, OR9Q1, ORMDL1, OSER1, OTOF, OVCH1, OXR1, P3H3, PADI3, PADI6, PAF1, PAK5, PALB2, PALS1, PANK2, PANX3, PAPLN, PARP2, PARPBP, PASK, PATL1, PAX1, PAX7, PCCA, PCCB, PCDH1, PCDH12, PCDH15, PCDH9, PCDHB1, PCDHB16, PCDHB3, PCDHB9, PCDHGA10, PCDHGA11, PCDHGA4, PCDHGA5, PCDHGA8, PCDHGA9, PCDHGB1, PCDHGB3, PCDHGB4, PCDHGB5, PCLO, PCM1, PCNT, PCNX2, PCNX3, PCSK5, PCSK6, PCTP, PCYT1A, PDCD11, PDE4C, PDE6A, PDE6C, PDGFRL, PDIA4, PDIA5, PDK1, PDK3, PDPR, PDZD2, PDZD7, PDZRN4, PEG10, PELI2, PEX1, PFKM, PGAP1, PGK2, PGM2, PHACTR3, PHC3, PHF10, PHF11, PHF12, PHF14, PHF21B, PHF8, PHKA1, PHKB, PHKG1, PHLDB2, PHLDB3, PHLPP1, PI4KA, PIEZO1, PIEZO2, PIGG, PIGL, PIGO, PIGQ, PIGW, PIK3C2G, PIK3R4, PIK3R5, PIP4K2B, PITPNA, PITRM1, PIWIL3, PKD1L1, PKD1L2, PKD1L3, PKDREJ, PKHD1, PKHD1L1, PLA2G4C, PLCB2, PLCB3, PLCD3, PLCG1, PLCH2, PLEKHG3, PLEKHG5, PLEKHG6, PLEKHH2, PLEKHM2, PLOD1, PLSCR4, PMEL, PNLIPRP1, PNLIPRP2, PNMA8B, PNPLA7, POC1A, POFUT2, POFUT3, POLA2, POLD1, POLE, POLG, POLK, POLR1C, POLR1G, POLR2E, POMGNT2, POP1, POT1, POU2AF2, PPARGC1A, PPDPFL, PPFIA3, PPFIBP1, PPP1R14D, PPP1R16B, PPP1R18, PPP1R1A, PPP1R21, PPP1R42, PPP1R9A, PPP1R9B, PPP2R2D, PPP3R1, PRAME, PRAMEF12, PRDM6, PRDX2, PRDX3, PREB, PRELP, PREX2, PRKD3, PRKDC, PRKG1, PRM3, PROCR, PROSER2, PROSER3, PRPF19, PRPF4, PRPF8, PRPS1L1, PRR14, PRR14L, PRR16, PRRC2C, PRSS23, PRSS35, PRUNE2, PSEN2, PSMD2, PSPH, PSTK, PSTPIP2, PTER, PTGER2, PTPDC1, PTPN13, PTPN18, PTPRB, PTPRT, PTTG2, PUM3, PUS3, PUS7L, PXDN, PXDNL, PXN, PXYLP1, PYGB, PYGM, PYHIN1, QSER1, RAB11FIP1, RAB29, RAD50, RAI1, RALGAPA2, RALY, RANBP6, RAP1GAP2, RAPGEF1, RAPGEF3, RAPGEF5, RAPH1, RARS2, RASA1, RASAL3, RASEF, RASGRP1, RASSF2, RBBP6, RBBP8, RBM12B, RBM20, RBM22, RBP3, RDH16, REC8, REL, RELB, RELCH, RELN, REPS1, RER1, REV1, RFX7, RFX8, RGS19, RGSL1, RHBDF2, RIC1, RIC3, RIC8B, RIMOC1, RIN2, RINT1, RIOK1, RIOX1, RIPOR2, RITA1, RMC1, RMDN2, RMI1, RNASE4, RNASEL, RNF114, RNF123, RNF133, RNF175, RNF212, RNF213, ROBO2, ROBO3, ROS1, RPAP3, RPGRIP1, RPGRIP1L, RPL9, RPRD2, RPS27A, RPS6KC1, RRAD, RRBP1, RREB1, RRP1, RRP8, RSKR, RSPH1, RTEL1, RTL4, RUNDC3A, RUNX2, RUVBL1, RUVBL2, RYR1, RYR2, RYR3, SACK1C, SAMD12, SAMD4A, SAMHD1, SAMSN1, SARM1, SASH1, SAXO6, SCAPER, SCARF1, SCFD1, SCIN, SCLY, SCN10A, SCN11A, SCN3A, SCN5A, SCN7A, SCN9A, SCRN3, SCTR, SCUBE2, SDCBP2, SDCCAG8, SEC22C, SEC31A, SEC31B, SECISBP2L, SEL1L3, SELENOH, SELENOI, SELENON, SELENOO, SELENOP, SELENOS, SELENOW, SEMA3C, SEMA3D, SEMA4F, SEMA6A, SEMA7A, SENP3, SEPHS1, SEPTIN14, SEPTIN8, SEPTIN9, SERINC3, SERPINB11, SERPINB9, SERPINC1, SERPIND1, SERTAD4, SETD1B, SETD2, SETD5, SEZ6, SFXN1, SFXN2, SGCA, SGO1, SGSM2, SGSM3, SH2D3C, SH3RF1, SH3RF3, SH3TC2, SHCBP1, SHF, SHISA6, SHOC1, SHPRH, SHROOM3, SIAH2, SIDT1, SIGLEC10, SIPA1L3, SIRPB2, SKIC2, SKOR1, SLA2, SLC11A1, SLC11A2, SLC12A2, SLC13A4, SLC15A3, SLC15A5, SLC17A8, SLC18A2, SLC1A1, SLC1A7, SLC22A1, SLC22A5, SLC24A4, SLC25A17, SLC25A2, SLC25A21, SLC25A45, SLC26A4, SLC27A3, SLC27A5, SLC34A1, SLC34A2, SLC35A1, SLC35B4, SLC36A3, SLC39A7, SLC3A1, SLC44A2, SLC44A5, SLC45A2, SLC4A9, SLC50A1, SLC5A1, SLC5A11, SLC5A12, SLC5A4, SLC66A2, SLC67A1, SLC6A13, SLC6A19, SLC6A2, SLC7A6OS, SLC8A3, SLC9A4, SLC9A9, SLCO1A2, SLF1, SLF2, SLFN12, SLK, SLMAP, SMCHD1, SMG6, SMG7, SMOC2, SMTNL2, SNCAIP, SNED1, SNTG2, SNX14, SNX15, SNX21, SNX7, SON, SOX30, SP100, SP110, SPAG9, SPATA13, SPATA18, SPATA3, SPATA31E1, SPATA7, SPATC1, SPATS2, SPDYC, SPECC1L, SPG7, SPIC, SPINK5, SPMIP2, SPMIP7, SPOCD1, SPOCK2, SPON1, SPPL2B, SPRY1, SPTA1, SPTB, SPTBN4, SPTLC1, SQLE, SRGAP3, SRP68, SRR, SRRM1, SRRM4, SRSF12, SSC5D, ST18, ST6GALNAC2, STAC2, STARD9, STAT2, STAT6, STEAP4, STK10, STK16, STK3, STK36, STOM, STOX2, STPG4, STRIP2, STX5, SUCLG1, SUGCT, SULT1B1, SULT1C4, SUMO4, SUSD1, SUSD3, SUSD5, SWAP70, SYCP1, SYCP2L, SYNE1, SYNM, SYNPR, SYPL2, SYTL1, SYTL2, SYVN1, TAAR9, TACO1, TADA3, TAF1L, TANC1, TANC2, TAP1, TARBP1, TAS1R2, TAS2R3, TAS2R39, TAS2R5, TAS2R7, TAS2R8, TAT, TATDN1, TAX1BP3, TBC1D1, TBC1D31, TBC1D9B, TBX10, TBX4, TBX5, TCERG1L, TCF23, TCF7, TCIRG1, TCOF1, TDRD6, TEAD2, TECPR1, TECPR2, TENM2, TENM4, TENT4B, TENT5C, TET2, TET3, TEX12, TEX15, TEX35, TEX36, TEX9, TFDP1, TFIP11, TG, TGFBI, TGM4, TGM7, TGOLN2, THADA, THAP6, THAP8, THEM4, THSD4, THSD7B, TIAM1, TICRR, TJP1, TJP2, TK1, TKTL2, TLE2, TLL2, TLR10, TM4SF5, TM9SF1, TMC2, TMC5, TMC7, TMCC2, TMED1, TMED3, TMEM106C, TMEM120A, TMEM126A, TMEM131, TMEM131L, TMEM132C, TMEM14A, TMEM154, TMEM174, TMEM186, TMEM201, TMEM202, TMEM209, TMEM214, TMEM232, TMEM244, TMEM268, TMEM41A, TMEM44, TMEM63C, TMEM87B, TMF1, TMIGD2, TMPRSS4, TMPRSS5, TNC, TNFRSF10C, TNFRSF8, TNRC6A, TNRC6B, TNS1, TNS2, TNXB, TOM1, TOMM20L, TOMM40, TOP1MT, TOP2B, TOPAZ1, TOPBP1, TOR3A, TOX3, TP53BP1, TP53I13, TPD52L2, TPP1, TPP2, TRAF1, TRAF3IP2, TRANK1, TRAP1, TRAPPC10, TRAPPC12, TRAT1, TRHR, TRIB3, TRIM22, TRIM5, TRIM54, TRIM67, TRIP10, TRIT1, TRMT10A, TRMT44, TRPM1, TRPM3, TRPM6, TRPM8, TRPV2, TRPV6, TSBP1, TSC2, TSGA10IP, TSHB, TSHR, TSNARE1, TSPAN10, TSPAN11, TSPEAR, TSPYL4, TSPYL5, TSR1, TSSK4, TTBK1, TTC12, TTC28, TTC7B, TTF1, TTF2, TTI2, TTLL4, TTLL5, TTLL6, TTN, TUB, TUBAL3, TULP4, TUT4, TUT7, TWSG1, TXNDC5, TXNRD2, TYK2, UACA, UBAP2, UBE2J1, UBE3C, UBLCP1, UBR3, UBR4, UBTD1, UBXN8, UGGT1, UGT2B4, UGT2B7, UHRF1, ULK2, UNC13A, UNC13B, UNC13C, UNC5A, UNC79, UNC80, UNC93B1, UPF2, UPP1, UQCRC1, UQCRHL, URB1, USH2A, USHBP1, USO1, USP13, USP20, USP21, USP24, USP29, USP3, USP34, USP38, USP40, USP43, USP49, USP50, USP51, USP9Y, UTP20, UTP4, UTRN, VARS2, VAX2, VCAN, VEZT, VIL1, VIPR2, VPS11, VPS13C, VPS16, VPS35L, VPS52, VPS8, VSIR, VSTM2A, VTI1B, VWA3A, VWA5A, VWA5B1, VWA8, VWDE, VWF, WAPL, WASHC4, WDR19, WDR27, WDR33, WDR36, WDR43, WDR81, WDR87, WIPF3, WNK1, WNK2, WNT10A, WRN, WRNIP1, WSCD2, WWC2, XBP1, XIRP1, XKR5, XRCC1, XRCC2, YARS1, YTHDC2, ZAN, ZBTB10, ZBTB32, ZBTB33, ZBTB47, ZC3H13, ZC3H3, ZCCHC18, ZCCHC4, ZCWPW1, ZDHHC4, ZDHHC5, ZFAND4, ZFHX2, ZFHX4, ZFP14, ZFP42, ZFP62, ZFP69, ZFP69B, ZFPM2, ZFR2, ZFYVE19, ZGRF1, ZMAT4, ZMIZ1, ZMYM4, ZNF106, ZNF135, ZNF138, ZNF185, ZNF212, ZNF215, ZNF217, ZNF226, ZNF234, ZNF276, ZNF284, ZNF3, ZNF318, ZNF404, ZNF407, ZNF432, ZNF442, ZNF462, ZNF493, ZNF516, ZNF529, ZNF530, ZNF546, ZNF556, ZNF572, ZNF574, ZNF598, ZNF609, ZNF613, ZNF618, ZNF638, ZNF644, ZNF646, ZNF662, ZNF665, ZNF708, ZNF749, ZNF76, ZNF77, ZNF778, ZNF780B, ZNF783, ZNF804A, ZNF821, ZNF836, ZNF839, ZNF845, ZNFX1, ZNRF3, ZP4, ZSCAN12, ZSCAN26, ZSCAN32, ZSCAN5B, ZSWIM2, ZW10, ZXDC, ZYG11A
